Gene lists read by software from the paper's tables and supplementary files (Rummagene). Names were converted to human gene symbols, whatever the organism studied; row order is not kept.

Genes (70): UBE2D4 TP53 CASP7 ATP7A LOXL4 PDHB UBE2D2 LIAS LIPT1 AOC3 ATG7 BAX PRKAA2 MT-CO2 ULK1 ENDOG PARP1 PDE3B BID ULK2 BAD MT-CO1 UBE2D1 DLD CASP12 BAK1 DBH TYR UBE2D3 SOD2 GCLM SCO1 BCL2L11 GPX1 BCL2L1 CCS MAPK8 BCL2 PDHA1 CP LGALS3 LOXL2 GLS SLC25A3 AIFM1 ATP7B CASP9 CAT CDKN2A PDK1 DLAT SOD1 APAF1 MAPK1 VEGFA SLC31A1 ATOX1 SLC31A2 COX11 CASP3 COA6 TNFRSF1A HSPA5 MTF1 FDX1 CD274 FADD COX17 H3C1 SCO2
Column: DataSheet_1.csv--SYMBOL
Caption: repositories. The names of the repository/repositories and accession number(s) can be found in the article/**Supplementary Material**  Click here for additional data file

Genes (73): CP H3C1 DBH SLC31A1 ATG7 BAX PDHA1 HSPA5 ULK2 TP53 BCL2L11 CDKN1B UBE2D4 SCO2 GPX1 COX17 BAD FDX1 UBE2D3 COA6 ATP7B DLAT MAP2K2 CAT FADD PDK1 LIAS PARP1 HMOX1 SOD1 ATP7A TNFRSF1A CCS BECN1 APAF1 PDHB TYR LIPT1 GCLM MAPK1 MT1X GLS CD274 COX11 LOXL4 AIFM1 DLD SCO1 VEGFA UBE2D2 UBE2D1 ULK1 CASP9 SLC31A2 PRKAA2 BID CASP3 MTF1 BCL2L1 GSTO1 BAK1 SLC25A3 LGALS3 ENDOG CDKN2A BCL2 MAPK10 ATOX1 MT2A PDE3B LOXL2 AOC3 CASP7
Column: DataSheet_1.csv--ENSEMBL
Caption: repositories. The names of the repository/repositories and accession number(s) can be found in the article/**Supplementary Material**  Click here for additional data file

Paper: PMC9582135
